Paper: PMC12351940
Gene lists read by software from the paper's tables and supplementary files (Rummagene). Names were converted to human gene symbols, whatever the organism studied; row order is not kept.

Column: 12967_2025_Article_6863.nxml-Table_1-PCR_Primer
Genes (20): BCAS1 CCR4 CSAG1 CXCL1 CXCL12 CXCL13 CXCL14 CXCL6 DDX3Y GRIN2B HNRNPA1L2 LAMA4 MAGEA12 PRKAA2 SPOCD1 SPOCK3 TNFSF12 TOMM6 USP9Y VSNL1
